Paper: PMC12238561 (part 10 of 17)
Source: Rummagene, which extracts columns of genes from supplementary tables. Genes are given as human symbols even where the study used another organism, and not in the table's order.

Column: 42003_2025_8460_MOESM2_ESM.xlsx-IDs_S19_CC_C2_8h-Unnamed_5
Genes (1625): AACS, AARS1, AARS2, ABAT, ABCC3, ABCD3, ABCE1, ABHD10, ABHD11, ABHD14B, ABI1, ABLIM1, ABRAXAS2, ACAA1, ACAA2, ACACA, ACAD9, ACADM, ACADS, ACADSB, ACADVL, ACAP2, ACAT1, ACAT2, ACBD3, ACBD5, ACE2, ACIN1, ACLY, ACO1, ACO2, ACOT11, ACOX1, ACP1, ACSF2, ACSL1, ACSL3, ACSL4, ACSL5, ACSS1, ACSS2, ACTA1, ACTB, ACTN1, ACTN4, ACTR1A, ACTR2, ACTR3, ACY1, ACY3, ADA, ADAM10, ADAM9, ADD1, ADD3, ADH1C, ADH5, ADK, AFDN, AFG3L2, AGFG1, AGMAT, AGPAT2, AGPS, AGR2, AGR3, AGRN, AHCTF1, AHCY, AHCYL1, AHNAK, AHSA1, AIFM1, AIMP1, AIMP2, AIP, AK1, AK2, AK3, AK4, AKR1A1, AKR1B10, AKR1C3, AKR7A2, AKR7A3, ALB, ALDH18A1, ALDH1A1, ALDH1B1, ALDH2, ALDH3A1, ALDH3A2, ALDH6A1, ALDH7A1, ALDH9A1, ALDOA, ALDOB, ALDOC, ANK3, ANKS4B, ANP32A, ANP32B, ANPEP, ANXA1, ANXA10, ANXA11, ANXA13, ANXA2, ANXA3, ANXA4, ANXA5, ANXA7, AP1B1, AP1G1, AP1M2, AP1S1, AP2A1, AP2M1, AP3B1, AP3D1, AP3M1, AP3S1, APEH, APEX1, APMAP, APOA4, APP, APRT, ARCN1, ARF3, ARF4, ARF5, ARFGAP3, ARFGEF1, ARFGEF2, ARFIP1, ARHGAP1, ARHGAP18, ARHGDIA, ARHGEF16, ARL6IP5, ARL8B, ARPC1B, ARPC2, ARPC3, ARPC4, ARPC5, ARRB1, ARSL, ASL, ASPH, ASS1, ATAD3A, ATIC, ATL3, ATOX1, ATP13A1, ATP1A1, ATP1B1, ATP1B3, ATP2A2, ATP2B1, ATP5F1A, ATP5F1B, ATP5F1C, ATP5F1D, ATP5PB, ATP5PD, ATP5PF, ATP5PO, ATP6V1A, ATP6V1B2, ATP6V1C1, ATP6V1D, ATRN, ATXN2L, BAG6, BAIAP2L1, BANF1, BAX, BCAP31, BCAS1, BDH1, BDH2, BID, BKGD, BLVRB, BPHL, BPNT1, BRI3BP, BROX, BSG, BTF3, BUB3, BZW1, BZW2, C1QBP, C1orf116, C6orf132, CA1, CA2, CAB39, CACYBP, CAD, CALM1, CALML4, CALR, CALU, CAMK2D, CAND1, CANX, CAP1, CAPG, CAPN1, CAPN2, CAPNS1, CAPRIN1, CAPZA1, CAPZA2, CAPZB, CARM1, CARMIL1, CARS1, CASK, CASP3, CAST, CAT, CBR1, CBX3, CC2D1A, CCAR1, CCAR2, CCDC25, CCDC47, CCDC6, CCNDBP1, CCT2, CCT3, CCT4, CCT5, CCT6A, CCT7, CCT8, CD2AP, CD44, CD46, CD59, CD63, CDC37, CDC42, CDH1, CDH17, CDHR2, CDK5RAP3, CDK9, CDKN2AIP, CDV3, CES2, CFL1, CGN, CHCHD3, CHD4, CHGA, CHMP1A, CHMP2A, CHMP4B, CHTOP, CIAPIN1, CKAP4, CKAP5, CKMT1B, CLCA1, CLIC1, CLINT1, CLMN, CLPP, CLTA, CLTB, CLTC, CMAS, CMBL, CMPK1, CNDP2, CNN2, CNN3, CNOT1, CNOT12, CNPY2, COASY, COG4, COG5, COL17A1, COMT, COPA, COPB1, COPB2, COPE, COPG1, COPS3, COPS4, COPS5, COPZ1, COQ9, CORO1B, CORO1C, COTL1, COX4I1, COX5A, COX5B, COX6B1, COX6C, COXFA4L3, CPD, CPNE1, CPNE3, CPS1, CPSF6, CPT1A, CPT2, CRACD, CRAT, CRK, CRYBG2, CRYL1, CRYZ, CS, CSDE1, CSE1L, CSNK1A1, CSNK2B, CSRP1, CSTB, CSTF2, CTBP2, CTNNA1, CTNNB1, CTNND1, CTPS2, CTSA, CTSB, CTSD, CTSE, CTSS, CTSZ, CTTN, CUL4A, CYB5A, CYB5B, CYB5R1, CYB5R3, CYBRD1, CYC1, CYCS, CYFIP1, CYP27A1, CYP2S1, CYP51A1, DAD1, DARS1, DARS2, DBI, DBN1, DBNL, DCPH1, DCPS, DCTN1, DCTN2, DCTN3, DCTPP1, DDAH1, DDAH2, DDB1, DDC, DDOST, DDX1, DDX17, DDX19B, DDX39B, DDX3X, DDX42, DDX46, DDX5, DDX6, DECR1, DEK, DGKA, DHCR7, DHRS1, DHRS11, DHRS4, DHX15, DHX9, DIABLO, DIAPH1, DKC1, DLAT, DLD, DLG1, DLST, DMBT1, DNAH5, DNAH8, DNAJA1, DNAJA2, DNAJB1, DNAJB11, DNAJC3, DNM1L, DNM2, DNPEP, DPM3, DPP3, DPP4, DPYSL2, DSC2, DSG2, DSP, DST, DSTN, DTYMK, DYNC1H1, DYNC1I2, DYNC1LI1, DYNC1LI2, DYNLL2, EBNA1BP2, ECH1, ECHS1, ECI1, ECI2, ECPAS, EEA1, EEF1A1, EEF1B2, EEF1D, EEF1G, EEF2, EFHD2, EFTUD2, EHD1, EHD4, EHHADH, EIF1AX, EIF1B, EIF2S1, EIF2S2, EIF2S3, EIF3A, EIF3B, EIF3CL, EIF3E, EIF3F, EIF3G, EIF3H, EIF3J, EIF3L, EIF4A1, EIF4A2, EIF4A3, EIF4B, EIF4G1, EIF4G2, EIF4H, EIF5A, EIF5B, EIF6, ELAVL1, ELMOD2, ELOB, EML4, ENO1, ENO2, ENSA, EPB41L1, EPB41L2, EPB41L3, EPCAM, EPHX1, EPHX2, EPPK1, EPRS1, EPS8, EPS8L2, EPS8L3, ERAP1, ERGIC1, ERH, ERLIN2, ERMP1, ERO1A, ERP29, ERP44, ESD, ESYT1, ESYT2, ETF1, ETFA, ETFB, ETFDH, EVPL, EWSR1, EXOC2, EXOC7, EZR, F11R, FABP1, FABP2, FABP5, FADS2, FAM114A1, FAM120A, FAM162A, FAM3C, FAM3D, FARSA, FARSB, FASN, FBL, FBLIM1, FBP1, FBXO2, FCGBP, FDFT1, FDPS, FDXR, FER1L6, FH, FHL2, FKBP1A, FKBP3, FKBP4, FKBP9, FLII, FLNA, FLNB, FNDC3A, FSCN1, FUBP1, FUBP3, FUCA2, FUS, FUT2, FXR1, FYCO1, G3BP1, G6PD, GAK, GALE, GALK1, GALM, GALNT3, GALNT7, GANAB, GAPDH, GARS1, GART, GATM, GBE1, GCLC, GCN1, GDA, GDI1, GDI2, GDPD3, GET3, GFPT1, GGCT, GGH, GIPC2, GLB1, GLG1, GLO1, GLOD4, GLRX, GLRX3, GLS, GLUD1, GMDS, GMPPB, GMPR2, GMPS, GNA11, GNAI3, GNAS, GNB2, GNPDA1, GNS, GOLGA2, GOLGB1, GOLM1, GORASP2, GOT1, GOT2, GPA33, GPD1L, GPD2, GPHN, GPI, GPX1, GPX2, GPX4, GRB2, GRHPR, GRN, GRPEL1, GSN, GSPT1, GSR, GSS, GSTA2, GSTK1, GSTM1, GSTM3, GSTO1, GSTP1, GSTT1, GTF2I, H1-0, H1-4, H1-5, H2AZ2, H2BC11, H2BC12, H3C12, H4C16, HACL2, HADH, HADHA, HADHB, HARS1, HCCS, HDGF, HDGFL2, HDHD5, HDLBP, HEBP1, HEBP2, HECTD3, HEPH, HEXA, HEXB, HIBADH, HIBCH, HID1, HINT1, HIP1R, HK2, HKDC1, HLA-A, HLA-C, HLA-DRA, HLA-DRB1, HLA-G, HMGA1, HMGB1, HMGB2, HMGCL, HMGCS1, HMGCS2, HMGN1, HMOX1, HMOX2, HNF4A, HNRNPA0, HNRNPA1, HNRNPA2B1, HNRNPA3, HNRNPC, HNRNPD, HNRNPDL, HNRNPF, HNRNPH1, HNRNPH3, HNRNPK, HNRNPL, HNRNPM, HNRNPR, HNRNPU, HNRNPUL1, HNRNPUL2, HOOK2, HP1BP3, HPCAL1, HPGD, HSD17B10, HSD17B11, HSD17B12, HSD17B2, HSD17B4, HSDL2, HSP90AA1, HSP90AB1, HSP90B1, HSPA1A, HSPA4, HSPA4L, HSPA5, HSPA8, HSPA9, HSPD1, HSPE1, HSPG2, HSPH1, HUWE1, HYOU1, IARS1, IARS2, IDH1, IDH2, IDH3A, IDH3B, IDH3G, IDI1, IGBP1, IGF2BP2, IGF2BP3, IGF2R, IGFBP2, ILF2, ILF3, IMMT, IMPA1, IMPDH2, INF2, INPP1, INPP4B, IPO4, IPO5, IPO7, IQGAP1, IQGAP2, IRF2BP2, IRGQ, IST1, ITGA3, ITGA6, ITGB1, ITGB4, ITLN1, ITPA, ITPR3, IVD, JPT1, JPT2, JUP, KARS1, KHSRP, KIAA1217, KIAA1671, KIF13B, KIF2A, KIF5B, KLC4, KPNB1, KRT1, KRT10, KRT14, KRT18, KRT19, KRT2, KRT20, KRT5, KRT6B, KRT7, KRT8, KRT82, KRT9, KTN1, L2HGDH, LACTB2, LAD1, LAMP1, LAMTOR1, LAP3, LARS1, LASP1, LBR, LCT, LDHA, LDHB, LETM1, LGALS3, LGALS3BP, LGALS4, LIMA1, LIN7C, LLGL2, LMAN1, LMAN2, LMNA, LMNB1, LMNB2, LMO7, LONP1, LPP, LRBA, LRP1, LRPAP1, LRPPRC, LRRC47, LRRC59, LRRFIP1, LSR, LSS, LTA4H, LTF, LUC7L, LUC7L3, LUZP1, LY75, LYPLA1, LYPLA2, LYZ, M6PR, MACROH2A1, MACROH2A2, MAGT1, MANF, MAOA, MAOB, MAP2K1, MAP2K2, MAP4, MAP7, MAPK1, MAPK13, MAPK3, MAPRE1, MAPRE2, MARCKS, MARCKSL1, MARK2, MARS1, MAT2A, MAT2B, MATR3, MAVS, MBOAT7, MCCC1, MCCC2, MCM3, MCM6, MCTS1, MCU, MDH1, MDH2, MDK, ME1, ME2, MEP1A, MESD, METAP1, MGAM2, MGAT3, MICAL1, MIF, MISP, MLEC, MME, MMUT, MOB1B, MOGS, MPST, MRM1, MRPL24, MRPL34, MRPL9, MRPS10, MRPS22, MRTO4, MSMO1, MT-CO2, MTA2, MTAP, MTARC2, MTCH2, MTDH, MTHFD1, MTPN, MTREX, MTTP, MTX2, MUC13, MUC17, MUC2, MUC6, MVD, MVP, MYCBP, MYDGF, MYH14, MYH9, MYL1, MYL12B, MYL6, MYO15B, MYO18A, MYO1A, MYO1C, MYO1D, MYO1E, MYO6, MYO7B, MYOF, NAA15, NAGK, NAMPT, NANS, NAP1L4, NAPA, NAPRT, NARS1, NASP, NAT10, NAXE, NCBP1, NCKAP1, NDRG1, NDUFA10, NDUFA12, NDUFA13, NDUFA5, NDUFA7, NDUFA9, NDUFB10, NDUFS1, NDUFS2, NDUFS8, NDUFV1, NDUFV2, NFKB1, NHERF1, NIBAN2, NIF3L1, NIT2, NME1, NMT1, NNT, NOMO3, NONO, NOP2, NOP56, NOP58, NPC2, NPEPPS, NPM1, NQO1, NSDHL, NSF, NSFL1C, NSUN2, NT5C3A, NUCB1, NUCB2, NUCLEOLIN, NUDC, NUDCD1, NUDCD2, NUDT5, NUMA1, NUMB, NUP88, NUP93, NUP98, NUTF2, OAS1, OAT, OCIAD1, OCIAD2, OCLN, OGDH, OLA1, OLFM4, OPA1, OSBP, OTC, OTUB1, OXCT1, P4HA1, P4HA2, P4HB, PA2G4, PABPC1, PABPN1, PACSIN2, PAFAH1B1, PAFAH1B2, PAFAH1B3, PAG1, PAICS, PAK1, PAK2, PAK4, PAPSS2, PARK7, PARP1, PARP4, PBDC1, PBLD, PC, PCBP1, PCBP2, PCK1, PCK2, PCMT1, PCNA, PCNP, PCYOX1, PCYT2, PDAP1, PDCD10, PDCD4, PDCD6, PDCD6IP, PDE12, PDHA1, PDHB, PDIA3, PDIA4, PDIA6, PDK1, PDLIM1, PDLIM2, PDLIM5, PDS5A, PDXDC1, PDXK, PEBP1, PEPD, PEX11B, PFAS, PFKL, PFKP, PFN1, PGAM1, PGD, PGK1, PGLS, PGM1, PGM2, PGM3, PGRMC1, PGRMC2, PHB1, PHB2, PHGDH, PIGR, PITPNA, PITRM1, PKD1, PKM, PKP2, PKP3, PLBD1, PLBD2, PLCB3, PLEC, PLEKHA1, PLIN3, PLOD1, PLOD2, PLOD3, PLPBP, PLS1, PLS3, PLXNB2, PML, PMM2, PMPCB, PNN, PNP, PNPO, POF1B, POLR2A, PON2, POR, PPA1, PPA2, PPCS, PPIA, PPIB, PPL, PPM1A, PPM1G, PPME1, PPP1CA, PPP1R12A, PPP1R1B, PPP1R7, PPP2R1A, PPP2R2A, PPP3CA, PPP4R1, PPP5C, PRDX1, PRDX2, PRDX3, PRDX4, PRDX5, PRDX6, PREP, PRKAA1, PRKAR2A, PRKCSH, PRKDC, PRMT5, PRPF19, PRPF3, PRPF6, PRPF8, PRPSAP2, PRR15, PRRC2C, PRXL2A, PRXL2B, PSAP, PSAT1, PSIP1, PSMA1, PSMA3, PSMA4, PSMA5, PSMA6, PSMA7, PSMB1, PSMB2, PSMB3, PSMB4, PSMB5, PSMB6, PSMB7, PSMC1, PSMC2, PSMC3, PSMC4, PSMC5, PSMC6, PSMD1, PSMD10, PSMD11, PSMD12, PSMD13, PSMD14, PSMD2, PSMD3, PSMD4, PSMD5, PSMD6, PSMD7, PSMD8, PSME1, PSME2, PSPC1, PTBP1, PTBP3, PTER, PTGES3, PTGR1, PTP4A2, PTPN11, PTPRF, PTRHD1, PUF60, PXN, PYCARD, PYCR1, PYGB, QARS1, QDPR, QPRT, QSOX1, RAB10, RAB11B, RAB14, RAB1B, RAB27B, RAB35, RAB3GAP2, RAB5B, RAB6A, RAB7A, RAC1, RACK1, RAD23B, RALY, RAN, RANBP1, RANBP2, RANGAP1, RAP1B, RAP2C, RARS1, RBBP4, RBBP7, RBM14, RBM25, RBM4, RBM47, RBM8A, RBMX, RBP2, RCC1, RCC2, RCN1, RCN2, RDH11, REEP5, REEP6, RETSAT, RHOC, RHOF, RHOG, RHPN2, RNF213, RNH1, RNPEP, ROCK2, RPA1, RPIA, RPL10, RPL10A, RPL12, RPL13, RPL13A, RPL14, RPL15, RPL17, RPL18, RPL18A, RPL19, RPL21, RPL22, RPL23, RPL23A, RPL24, RPL26, RPL27, RPL27A, RPL28, RPL29, RPL3, RPL30, RPL31, RPL32, RPL35, RPL35A, RPL36, RPL36A, RPL38, RPL4, RPL5, RPL6, RPL7, RPL7A, RPL8, RPLP0, RPLP1, RPLP2, RPN1, RPN2, RPS10, RPS11, RPS12, RPS13, RPS14, RPS15A, RPS16, RPS17, RPS18, RPS19, RPS2, RPS20, RPS21, RPS24, RPS25, RPS26, RPS27, RPS27A, RPS3, RPS3A, RPS4X, RPS5, RPS6, RPS6KA1, RPS7, RPS8, RPS9, RPSA2, RRAS2, RRBP1, RRP9, RSL1D1, RTCB, RTN4, RTRAF, RUVBL1, RUVBL2, S100A10, S100A11, S100A14, S100A4, S100A6, SACK1B, SAE1, SAFB, SAMM50, SAR1A, SARNP, SARS1, SARS2, SART3, SBDS, SCARB2, SCCPDH, SCFD1, SCIN, SCP2, SCPEP1, SCRIB, SCRN1, SCYL2, SDHA, SDHB, SEC13, SEC16A, SEC22B, SEC23A, SEC24A, SEC24C, SEC24D, SEC31A, SEC61A1, SEC61B, SEC62, SEC63, SELENBP1, SEPTIN11, SEPTIN2, SEPTIN7, SEPTIN9, SERBP1, SERPINB1, SERPINB5, SERPINB6, SERPINB9, SERPINH1, SF3A1, SF3A3, SF3B1, SF3B2, SF3B3, SFN, SFPQ, SFXN1, SGPL1, SH3BGRL3, SH3BP1, SH3GL1, SH3GLB1, SH3GLB2, SH3KBP1, SHMT1, SHMT2, SHROOM3, SHTN1, SI, SIAE, SKP1, SLC12A2, SLC12A7, SLC16A1, SLC16A3, SLC25A10, SLC25A13, SLC25A24, SLC25A3, SLC25A5, SLC2A1, SLC39A14, SLC3A2, SLC4A4, SLC5A1, SLC67A1, SLC6A8, SLK, SMARCA5, SMC1A, SMC3, SMIM24, SMPDL3B, SMS, SND1, SNRNP200, SNRNP70, SNRPA1, SNRPB, SNRPB2, SNRPD2, SNRPD3, SNRPF, SNU13, SNX1, SNX2, SNX3, SNX5, SNX6, SOD1, SORD, SPAG9, SPATS2L, SPP1, SPR, SPTAN1, SPTBN1, SPTLC1, SPTLC2, SQOR, SRC, SRI, SRP14, SRP54, SRP68, SRP72, SRPRB, SRRM1, SRRM2, SRRT, SRSF1, SRSF11, SRSF2, SRSF6, SRSF9, SSB, SSBP1, SSH3, ST13, ST14, STARD10, STAT1, STAT3, STIP1, STK39, STOML2, STT3A, STT3B, STX7, STXBP2, STXBP3, SUB1, SUCLA2, SUCLG1, SUCLG2, SUGT1, SULT1A3, SULT2A1, SUN1, SURF4, SYAP1, SYNCRIP, SYNGR2, SYPL1, SYTL4, TACSTD2, TAF15, TAGLN2, TALDO1, TARS1, TBC1D8B, TBCA, TBCB, TBCD, TBL2, TCEA1, TCOF1, TCP1, TECR, TES, TEX14, TEX264, TF, TFAM, TFF2, TFF3, TFG, TFRC, THAP5, THEM6, THRAP3, THUMPD1, TIMM44, TJP1, TJP2, TKFC, TKT, TLN1, TM9SF2, TM9SF3, TMCO1, TMED10, TMED2, TMED4, TMED7, TMOD3, TMPO, TMX1, TOM1, TOMM70, TOP1, TOR1AIP1, TOR1AIP2, TP53I11, TP53I3, TPD52, TPD52L2, TPI1, TPM1, TPM2, TPM3, TPM4, TPMT, TPP2, TPR, TRA2B, TRAM1, TRAP1, TRIM25, TRIM28, TSG101, TSNAX, TSPAN8, TST, TTC38, TTLL12, TTN, TUBA1A, TUBB, TUBB4B, TUFM, TWF1, TWF2, TXN, TXNDC17, TXNDC5, TXNL1, U2AF2, UBA1, UBA3, UBA6, UBAP2L, UBE2D3, UBE2I, UBE2K, UBE2L3, UBE2M, UBE2N, UBE2V1, UBR4, UCHL3, UCHL5, UFL1, UGDH, UGGT1, UGP2, UGT1A1, UGT2B17, UMPS, UPF1, UQCRC1, UQCRC2, UQCRFS1, UQCRH, UQCRQ, USH1C, USO1, USP14, USP5, USP9X, UTP20, VAMP3, VAMP8, VAPA, VARS1, VASP, VAT1, VCL, VCP, VCPIP1, VDAC1, VDAC2, VDAC3, VIL1, VILL, VNN1, VPS26A, VPS35, VPS4B, VSNL1, VTA1, VWA5A, WASF2, WASHC2C, WASL, WDR1, WNK2, XPNPEP1, XPO1, XPO7, XRCC5, XRCC6, YARS1, YBX1, YES1, YKT6, YTHDF2, YWHAB, YWHAE, YWHAH, YWHAQ, YWHAZ, ZC3HAV1, ZFR, ZG16, ZNF326, ZYX, ZZEF1

Column: 42003_2025_8460_MOESM2_ESM.xlsx-IDs_S20_CTRL_8h-Unnamed_5
Genes (2061): AAMDC, AARS1, AARS2, ABAT, ABCC3, ABCD3, ABCE1, ABCF1, ABHD10, ABHD11, ABHD14B, ABHD6, ABI1, ABLIM1, ACAA1, ACAA2, ACACA, ACAD11, ACAD9, ACADM, ACADS, ACADSB, ACADVL, ACAP2, ACAT1, ACAT2, ACBD3, ACBD5, ACE2, ACIN1, ACLY, ACO1, ACO2, ACOT1, ACOT11, ACOT9, ACOX1, ACP1, ACP2, ACSF2, ACSL1, ACSL3, ACSL5, ACSS1, ACSS2, ACTB, ACTL6A, ACTN1, ACTN4, ACTR2, ACTR3, ACY1, ACY3, ADA, ADAM10, ADAM9, ADD1, ADD3, ADGRG7, ADH1C, ADH5, ADPRS, ADRM1, ADSL, ADSS2, AFDN, AFG3L2, AGFG1, AGMAT, AGPS, AGR2, AGR3, AGRN, AHCY, AHCYL1, AHCYL2, AHNAK, AHSA1, AIFM1, AIMP1, AIMP2, AK1, AK2, AK3, AK4, AKAP1, AKAP8, AKR1A1, AKR1B10, AKR1C1, AKR1C3, AKR7A2, AKR7A3, ALAD, ALB, ALDH16A1, ALDH18A1, ALDH1A1, ALDH1B1, ALDH2, ALDH3A1, ALDH3A2, ALDH6A1, ALDH7A1, ALDH9A1, ALDOA, ALDOB, ALDOC, ALYREF, AMACR, AMPD2, ANP32A, ANP32B, ANPEP, ANXA1, ANXA10, ANXA11, ANXA13, ANXA2, ANXA3, ANXA4, ANXA5, ANXA6, ANXA7, ANXA9, AOC1, AP1B1, AP1G1, AP1M2, AP1S1, AP2A1, AP2A2, AP2B1, AP2M1, AP3B1, AP3D1, AP3M1, AP3S1, APEH, APEX1, API5, APMAP, APOA1, APOA4, APOB, APOL2, APP, APPL2, APRT, ARAP3, ARCN1, ARF3, ARF4, ARF6, ARFGAP2, ARFGAP3, ARFGEF1, ARFIP1, ARHGAP17, ARHGAP18, ARHGAP27, ARHGDIA, ARHGEF10L, ARHGEF16, ARL6IP5, ARL8A, ARPC1A, ARPC1B, ARPC2, ARPC3, ARPC4, ARPC5, ARRB1, ASCC3, ASL, ASPH, ASS1, ATAD3A, ATG5, ATIC, ATL3, ATOX1, ATP13A1, ATP1A1, ATP1B1, ATP2A2, ATP2B1, ATP5F1A, ATP5F1B, ATP5F1C, ATP5F1E, ATP5IF1, ATP5PB, ATP5PD, ATP5PF, ATP5PO, ATP6AP1, ATP6V0D1, ATP6V1A, ATP6V1B2, ATP6V1C1, ATP6V1D, ATP6V1E1, ATP6V1F, ATP6V1H, ATP8B1, ATXN10, ATXN2, ATXN2L, B2M, BAIAP2, BAIAP2L1, BANF1, BAX, BCAP29, BCAP31, BCAS1, BCL2L13, BCL2L14, BCL2L15, BCLAF1, BDH1, BDH2, BID, BIN1, BLVRB, BOLA2B, BPHL, BPNT1, BROX, BSG, BTF3, BTF3L4, BUB3, BZW1, BZW2, C1orf116, C6orf132, CA13, CA2, CAB39, CACYBP, CAD, CALD1, CALM1, CALML4, CALR, CALU, CAMK2D, CAND1, CANX, CAP1, CAPG, CAPN1, CAPN2, CAPN5, CAPNS1, CAPRIN1, CAPZA1, CAPZA2, CAPZB, CARMIL1, CARS1, CASK, CASP1, CASP3, CASP6, CASP7, CAST, CAT, CBR1, CBR3, CBX3, CC2D1A, CCAR1, CCDC22, CCDC25, CCDC47, CCDC51, CCDC6, CCT2, CCT3, CCT4, CCT5, CCT6A, CCT7, CCT8, CD2AP, CD44, CD46, CD59, CD63, CD9, CDC37, CDC42, CDC42BPB, CDC42EP5, CDC50A, CDC5L, CDH1, CDH17, CDHR2, CDK5RAP3, CDKN2AIP, CDV3, CEMIP2, CENPF, CES2, CFL1, CGN, CHCHD2, CHD4, CHGA, CHMP2A, CHMP2B, CHMP4B, CHMP5, CHORDC1, CHP1, CIAPIN1, CIB1, CIRBP, CKAP4, CKAP5, CKMT1B, CLCA1, CLCC1, CLDN3, CLIC1, CLIC3, CLIC4, CLIC5, CLINT1, CLIP1, CLMN, CLPP, CLPTM1, CLPX, CLTA, CLTB, CLTC, CLUH, CMAS, CMBL, CMPK1, CNBP, CNDP2, CNN2, CNN3, CNOT1, CNOT12, CNP, CNPY2, COA3, COASY, COG2, COG4, COG5, COG7, COL17A1, COLGALT1, COMMD2, COMT, COPA, COPB1, COPB2, COPE, COPG1, COPS2, COPS3, COPS4, COPZ1, COQ9, CORO1B, CORO1C, COTL1, COX4I1, COX5A, COX5B, COX6B1, COX6C, COX7A2L, COXFA4L3, CPD, CPNE1, CPNE3, CPOX, CPPED1, CPS1, CPSF1, CPSF6, CPSF7, CPT1A, CPT2, CPVL, CRAT, CRIP1, CRK, CRNKL1, CRYBG1, CRYBG2, CRYL1, CRYZ, CS, CSDE1, CSE1L, CSK, CSNK2A1, CSRP1, CST3, CSTB, CSTF2, CTBP2, CTNNA1, CTNNB1, CTNNBL1, CTNND1, CTSA, CTSB, CTSD, CTSE, CTSS, CTSZ, CTTN, CTTNBP2NL, CUL1, CUL5, CYB5A, CYB5B, CYB5R3, CYBRD1, CYC1, CYCS, CYFIP1, CYP27A1, CYP2S1, CYP4F2, CYP51A1, CYRIB, DAP, DARS1, DAZAP1, DBI, DBNL, DCPH1, DCPS, DCTN1, DCTN2, DCUN1D1, DCXR, DDAH1, DDAH2, DDB1, DDC, DDOST, DDRGK1, DDTL, DDX1, DDX17, DDX18, DDX19A, DDX21, DDX23, DDX39A, DDX39B, DDX3X, DDX42, DDX46, DDX5, DDX6, DECR1, DEK, DENND4C, DENR, DFFA, DGAT1, DHCR7, DHRS1, DHRS11, DHRS4, DHRS7, DHX15, DHX30, DHX9, DIABLO, DIAPH1, DIS3, DKC1, DLAT, DLD, DLST, DMBT1, DNAJA2, DNAJB1, DNAJB11, DNAJB9, DNAJC10, DNAJC13, DNAJC3, DNAJC7, DNAJC9, DNM1L, DNM2, DOCK7, DPP3, DPP4, DPP7, DPYSL2, DSC2, DSG2, DSP, DST, DSTN, DTYMK, DYNC1H1, DYNC1I2, DYNC1LI1, DYNC1LI2, ECH1, ECHDC1, ECHS1, ECI2, EDC4, EEA1, EEF1A1, EEF1B2, EEF1D, EEF1E1, EEF1G, EEF2, EFHD2, EFTUD2, EGLN1, EHBP1L1, EHD1, EHD4, EHHADH, EIF1B, EIF2A, EIF2S1, EIF2S2, EIF2S3, EIF3A, EIF3B, EIF3CL, EIF3D, EIF3E, EIF3F, EIF3G, EIF3H, EIF3I, EIF3J, EIF3L, EIF3M, EIF4A1, EIF4A2, EIF4A3, EIF4B, EIF4E, EIF4G1, EIF4H, EIF5, EIF5A, EIF5B, ELAVL1, ELMO3, ELMOD2, ELOB, ELOC, EMC1, EMC2, EMD, EML2, EML4, ENO1, ENO2, ENOPH1, ENSA, ENTPD5, EPB41, EPB41L1, EPB41L2, EPCAM, EPHX1, EPHX2, EPPK1, EPRS1, EPS15, EPS15L1, EPS8, EPS8L2, EPS8L3, ERAP1, ERG28, ERGIC1, ERH, ERLIN2, ERO1A, ERP29, ERP44, ESD, ESYT1, ESYT2, ETF1, ETFA, ETFB, ETFDH, ETHE1, EVPL, EWSR1, EXOC2, EXOC3, EXOC4, EXOC5, EXOC6, EXOC7, EZR, F11R, FABP1, FABP2, FABP5, FADS2, FAF2, FAHD1, FAHD2A, FAM120A, FAM13A, FAM162A, FAM3B, FAM3C, FAM3D, FARSA, FARSB, FASN, FBL, FBLIM1, FBP1, FBXO2, FCGBP, FCSK, FDFT1, FDPS, FDX1, FDXR, FEN1, FH, FHL2, FKBP2, FKBP3, FKBP4, FLII, FLNA, FLNB, FLOT1, FLOT2, FNBP1L, FNDC3A, FSCN1, FTSJ3, FUBP1, FUBP3, FUCA1, FUCA2, FUS, FUT3, FXR1, G3BP1, G3BP2, G6PD, GABARAP, GAK, GALC, GALE, GALK1, GALK2, GALM, GALNT3, GALNT6, GALNT7, GALT, GANAB, GAPDH, GARS1, GART, GATM, GBA2, GBE1, GBP2, GC, GCC2, GCLM, GCN1, GCNT1, GDA, GDI1, GDI2, GDPD3, GET3, GFM1, GFPT1, GFUS, GGCT, GGH, GGT1, GHITM, GIPC2, GK, GLB1, GLG1, GLO1, GLOD4, GLRX3, GLS, GLUD1, GLUL, GM2A, GMDS, GMPPB, GMPR2, GMPS, GNA11, GNA13, GNAI2, GNAI3, GNAS, GNB1, GNB2, GNG12, GNPAT, GNPDA1, GNPNAT1, GNS, GOLGA2, GOLGA3, GOLGA4, GOLGA5, GOLGB1, GOLM1, GORASP2, GOT1, GOT2, GPA33, GPD1, GPD1L, GPD2, GPHN, GPI, GPS1, GPX2, GPX4, GRB2, GRHPR, GRN, GRPEL1, GRSF1, GSK3B, GSN, GSPT1, GSR, GSS, GSTA1, GSTK1, GSTM1, GSTM3, GSTO1, GSTP1, GSTT1, GTF2I, H1-0, H1-4, H1-5, H2AC17, H2AZ1, H2BC12, H3-4, H4C16, HACD3, HACL2, HADH, HADHA, HADHB, HAGH, HARS1, HCCS, HCFC1, HDAC1, HDGF, HDGFL2, HDHD3, HDHD5, HDLBP, HEBP1, HEBP2, HECTD3, HEPH, HEXA, HEXB, HEXIM1, HGD, HGS, HIBADH, HIBCH, HID1, HINT1, HIP1R, HK2, HKDC1, HLA-A, HLA-B, HLA-C, HLA-DRA, HLA-DRB1, HLA-G, HM13, HMGA1, HMGB1, HMGB2, HMGCL, HMGCS1, HMOX1, HMOX2, HNF4G, HNRNPA0, HNRNPA1, HNRNPA2B1, HNRNPA3, HNRNPAB, HNRNPC, HNRNPD, HNRNPF, HNRNPH1, HNRNPH2, HNRNPK, HNRNPL, HNRNPM, HNRNPR, HNRNPU, HNRNPUL1, HNRNPUL2, HOOK1, HP1BP3, HPCAL1, HPGD, HPRT1, HSD17B10, HSD17B11, HSD17B12, HSD17B2, HSD17B4, HSDL2, HSP90AA1, HSP90AB1, HSP90B1, HSPA1A, HSPA4, HSPA4L, HSPA5, HSPA8, HSPA9, HSPB1, HSPD1, HSPE1, HSPH1, HTATIP2, HUWE1, HYOU1, IARS1, IARS2, IDE, IDH1, IDH2, IDH3A, IDH3B, IDH3G, IDI1, IFI35, IGBP1, IGF2BP2, IGF2R, IGFBP2, IL1RN, ILF2, ILF3, ILK, IMMT, IMPA1, IMPDH2, INF2, INPP4B, IPO4, IPO5, IPO7, IPO9, IQGAP1, IQGAP2, IRF2BP2, IRGQ, ISG15, IST1, ITGA2, ITGA3, ITGA6, ITGAV, ITGB1, ITGB4, ITLN1, ITPA, ITPR3, ITPRID2, ITSN1, IVD, JPT1, JUP, KARS1, KGD4, KHDRBS1, KHSRP, KIAA1217, KIAA1671, KIF13B, KIF2A, KIF5B, KLC4, KPNA6, KPNB1, KRAS, KRT1, KRT10, KRT13, KRT18, KRT19, KRT2, KRT20, KRT6B, KRT7, KRT8, KRT80, KRT9, KTN1, KYAT3, L2HGDH, LACTB2, LAD1, LAMC1, LAMP1, LAMTOR2, LAMTOR5, LAP3, LARP1, LARS1, LASP1, LBR, LDHA, LDHB, LDLR, LEMD2, LETM1, LGALS2, LGALS3, LGALS3BP, LGALS4, LIMA1, LIMS1, LIN7A, LLGL2, LMAN1, LMAN2, LMNA, LMNB1, LMNB2, LMO7, LOC102724023, LONP1, LPP, LRBA, LRP1, LRPAP1, LRPPRC, LRRC40, LRRC47, LRRC59, LRRFIP1, LSM4, LSM6, LSM7, LSR, LSS, LTA4H, LUC7L2, LUC7L3, LUZP1, LY75, LYAR, LYN, LYPLA1, LYPLA2, LYZ, M6PR, MACF1, MACROH2A1, MACROH2A2, MAGOH, MAGT1, MAN2A1, MAN2B1, MANF, MAOA, MAOB, MAP1S, MAP2K1, MAP2K2, MAP4, MAP7, MAPK1, MAPK13, MAPK3, MAPRE1, MAPRE2, MARCKS, MARCKSL1, MARK2, MARS1, MAT2A, MAT2B, MATR3, MAVS, MBOAT7, MCCC1, MCCC2, MCM2, MCM3, MCM6, MCM7, MCTS1, MCU, MDH1, MDH2, ME1, ME2, MEP1A, MESD, METAP2, MGAM2, MIA2, MIA3, MICAL1, MIEN1, MIF, MIPEP, MISP, MLEC, MMAA, MMAB, MME, MMS19, MMUT, MOB1B, MOGS, MPI, MPST, MRPL1, MRPL11, MRPL12, MRPL22, MRPL24, MRPL34, MRPL37, MRPL44, MRPL46, MRPL57, MRPL58, MRPS18B, MRPS22, MRPS25, MRPS28, MRPS31, MRPS6, MSL3, MT-ATP6, MT-CO2, MTAP, MTARC2, MTCH2, MTDH, MTHFD1, MTPN, MTTP, MTX1, MTX2, MUC1, MUC13, MUC17, MUC2, MUC3A, MUC5AC, MUC6, MVD, MVK, MVP, MYCBP, MYDGF, MYH14, MYH16, MYH9, MYL1, MYL12A, MYL6, MYO15B, MYO18A, MYO1A, MYO1B, MYO1C, MYO1D, MYO1E, MYO5B, MYO6, MYO7B, MYOF, NAA15, NACA, NADK2, NAE1, NAGA, NAGK, NAMPT, NANS, NAP1L4, NAPA, NAPG, NAPRT, NARS1, NASP, NCBP1, NCKAP1, NCLN, NDRG1, NDUFA10, NDUFA12, NDUFA13, NDUFA2, NDUFA5, NDUFA6, NDUFA7, NDUFA9, NDUFB10, NDUFS1, NDUFS2, NDUFS3, NDUFS4, NDUFS5, NDUFS6, NDUFS7, NDUFS8, NDUFV1, NEB, NENF, NEU1, NEXN, NFKB1, NHERF1, NHLRC2, NHSL3, NIBAN2, NIPSNAP1, NIT1, NIT2, NME1, NME2, NME3, NMT1, NNT, NOMO1, NONO, NOP2, NOP56, NOP58, NPC1, NPC2, NPEPPS, NPM1, NPTN, NQO1, NQO2, NSDHL, NSF, NSFL1C, NSUN2, NT5C, NT5C3A, NT5DC1, NUBP1, NUCB1, NUCB2, NUCLEOLIN, NUDC, NUDCD2, NUDT12, NUDT16L1, NUDT2, NUDT21, NUDT4, NUDT5, NUMA1, NUMB, NUP107, NUP133, NUP155, NUP93, NUP98, NUTF2, OAS3, OAT, OCIAD1, OCIAD2, OCLN, OGDH, OLA1, OLFM4, OPA1, OPLAH, OPTN, OSBP, OSBPL8, OTC, OTUB1, OXCT1, P4HA1, P4HA2, P4HB, PA2G4, PABPC1, PABPN1, PACSIN2, PAFAH1B1, PAG1, PAICS, PAIP1, PAK2, PAPSS2, PARK7, PARP1, PARP4, PBDC1, PBLD, PBXIP1, PC, PCBD1, PCBP1, PCBP2, PCCA, PCK1, PCK2, PCMT1, PCNA, PCNP, PCYOX1, PCYT2, PDAP1, PDCD10, PDCD4, PDCD6, PDCD6IP, PDE12, PDHA1, PDHB, PDHX, PDIA3, PDIA4, PDIA5, PDIA6, PDK1, PDLIM1, PDLIM2, PDLIM5, PDS5A, PDS5B, PDXDC1, PDXK, PDZK1, PDZK1IP1, PEBP1, PEPD, PEX11B, PEX14, PEX19, PFAS, PFDN2, PFDN5, PFDN6, PFKFB2, PFKL, PFKP, PFN1, PGAM1, PGAM5, PGD, PGK1, PGLS, PGM1, PGM2, PGM3, PGRMC1, PGRMC2, PHB1, PHB2, PHGDH, PHPT1, PICALM, PIGR, PIK3AP1, PIN1, PIP4K2C, PITPNA, PITPNB, PITRM1, PKM, PKN2, PKP2, PKP3, PLAA, PLBD1, PLCB3, PLCG2, PLEC, PLEKHA1, PLEKHA7, PLIN3, PLOD1, PLOD2, PLOD3, PLPBP, PLS1, PLS3, PLXNB2, PML, PMM2, PMPCA, PMPCB, PMVK, PNKD, PNKP, PNN, PNP, PNPLA6, PNPO, PNPT1, POF1B, POLR2B, POLR2C, POLR2H, PON2, POR, PPA1, PPA2, PPCS, PPIA, PPIB, PPID, PPIF, PPIH, PPL, PPM1A, PPM1G, PPME1, PPP1CA, PPP1CB, PPP1R12A, PPP1R13L, PPP1R1B, PPP1R7, PPP2CB, PPP2R1A, PPP2R2A, PPP2R5A, PPP3CA, PPP6R3, PRDX1, PRDX2, PRDX3, PRDX4, PRDX5, PRDX6, PREP, PRKAA1, PRKACB, PRKAG1, PRKAR2A, PRKCD, PRKCSH, PRKDC, PRKRA, PRMT1, PRMT5, PROM1, PRPF19, PRPF3, PRPF31, PRPF40A, PRPF6, PRPF8, PRPS1, PRPS2, PRPSAP2, PRR15, PRRC2C, PRXL2A, PRXL2B, PSAP, PSAT1, PSMA1, PSMA2, PSMA3, PSMA4, PSMA5, PSMA6, PSMA7, PSMB1, PSMB2, PSMB3, PSMB4, PSMB5, PSMB6, PSMB7, PSMC1, PSMC2, PSMC3, PSMC4, PSMC5, PSMC6, PSMD1, PSMD10, PSMD11, PSMD12, PSMD13, PSMD14, PSMD2, PSMD3, PSMD4, PSMD5, PSMD6, PSMD7, PSMD8, PSMD9, PSME1, PSME2, PSPC1, PTBP1, PTCD3, PTER, PTGES3, PTGFRN, PTGR1, PTMA, PTP4A1, PTPA, PTPN11, PTPN23, PTPRF, PTRH2, PTRHD1, PTTG1IP, PUF60, PUM2, PURA, PURB, PXN, PYCR1, PYCR2, PYGB, PYM1, QARS1, QDPR, QNG1, QPRT, QSOX1, RAB10, RAB11B, RAB14, RAB1A, RAB27B, RAB2A, RAB35, RAB3GAP1, RAB3GAP2, RAB5C, RAB6A, RAB7A, RAB8A, RABGGTA, RAC1, RACK1, RAD23A, RAD23B, RAD50, RALA, RALY, RAN, RANBP1, RANBP2, RANGAP1, RAP1B, RAP1GDS1, RAP2B, RARS1, RAVER1, RB1CC1, RBBP7, RBM10, RBM14, RBM25, RBM39, RBM4, RBM42, RBM47, RBM8A, RBMX, RBP2, RCC1, RCC2, RCN1, RCN2, RDH11, REEP5, REEP6, REG4, RETSAT, RHOA, RHOF, RHOT2, RHPN2, RIC8A, RIDA, RIPK1, RNH1, RNMT, RNPEP, RO60, ROCK2, RPA1, RPIA, RPL10A, RPL11, RPL12, RPL13, RPL13A, RPL14, RPL15, RPL17, RPL18, RPL18A, RPL19, RPL21, RPL22, RPL23, RPL23A, RPL24, RPL26, RPL27, RPL27A, RPL28, RPL3, RPL30, RPL31, RPL34, RPL35A, RPL36, RPL36A, RPL37A, RPL38, RPL4, RPL5, RPL6, RPL7, RPL7A, RPL8, RPLP0, RPLP2, RPN1, RPN2, RPS10, RPS11, RPS12, RPS13, RPS14, RPS15A, RPS16, RPS17, RPS18, RPS19, RPS2, RPS20, RPS21, RPS23, RPS25, RPS27A, RPS27L, RPS28, RPS3, RPS3A, RPS4X, RPS5, RPS6, RPS6KA1, RPS6KA3, RPS7, RPS8, RPS9, RPSA, RRAS, RRAS2, RRBP1, RTCB, RTN4, RTRAF, RUVBL1, RUVBL2, S100A10, S100A11, S100A13, S100A14, S100A16, S100A4, S100A6, SACK1B, SACK1H, SACM1L, SAE1, SAFB, SAMM50, SAR1A, SARNP, SARS1, SARS2, SART1, SART3, SBDS, SCARB2, SCCPDH, SCD, SCFD1, SCIN, SCP2, SCRIB, SCRN1, SDCBP2, SDF4, SDHA, SDHB, SEC11A, SEC13, SEC16A, SEC22B, SEC23A, SEC23B, SEC23IP, SEC24A, SEC24C, SEC24D, SEC31A, SEC61A1, SEC61B, SEC62, SELENBP1, SEPHS2, SEPTIN11, SEPTIN2, SEPTIN7, SEPTIN9, SERBP1, SERPINA1, SERPINB1, SERPINB5, SERPINB6, SERPINB9, SERPINH1, SET, SF1, SF3A1, SF3A3, SF3B1, SF3B2, SF3B3, SF3B6, SFN, SFPQ, SFXN1, SFXN3, SGPL1, SGTA, SH3BGRL, SH3GL1, SH3GLB1, SH3KBP1, SHMT1, SHMT2, SHPK, SHROOM3, SHTN1, SI, SIAE, SKP1, SLC12A2, SLC12A7, SLC16A1, SLC16A3, SLC25A1, SLC25A10, SLC25A13, SLC25A20, SLC25A22, SLC25A24, SLC25A3, SLC25A46, SLC25A5, SLC25A6, SLC27A2, SLC2A1, SLC37A4, SLC3A2, SLC4A4, SLC5A1, SLC67A1, SLC6A8, SLIT2, SLK, SMARCA5, SMARCC1, SMARCD2, SMC1A, SMC3, SMIM24, SMPD3, SMS, SNAP23, SND1, SNRNP200, SNRNP70, SNRPA1, SNRPB2, SNRPC, SNRPD2, SNRPD3, SNRPF, SNRPN, SNX1, SNX12, SNX18, SNX2, SNX3, SNX30, SNX5, SNX6, SNX9, SOD1, SOD2, SON, SORD, SORT1, SPAG9, SPATS2L, SPCS2, SPCS3, SPINK4, SPINT1, SPINT2, SPTAN1, SPTBN1, SPTLC1, SPTLC2, SQOR, SQSTM1, SRC, SRI, SRP54, SRP68, SRP72, SRP9, SRPRA, SRPRB, SRRM1, SRRM2, SRRT, SRSF1, SRSF2, SRSF3, SRSF6, SRSF9, SSB, SSBP1, SSH3, SSR4, SSRP1, SST, ST13, ST14, STAM, STARD10, STAT1, STAT3, STAT6, STAU1, STBD1, STIP1, STK24, STK26, STK39, STMN1, STOM, STOML2, STRAP, STRBP, STRN, STT3A, STT3B, STX7, STXBP2, SUB1, SUCLA2, SUCLG1, SUCLG2, SUGT1, SULT1A3, SULT1B1, SULT1C2, SUMF1, SUMF2, SUMO4, SUN1, SUPT16H, SURF4, SUSD2, SVIL, SYAP1, SYNCRIP, SYNE1, SYNJ2BP, SYPL1, TACSTD2, TAF15, TAGLN2, TALDO1, TAP1, TARDBP, TARS1, TBCA, TBCB, TBCD, TBCE, TBL1XR1, TBXAS1, TCEA1, TCERG1, TCOF1, TCP1, TECR, TES, TESC, TF, TFAM, TFF2, TFF3, TFG, TFRC, TGM2, TGOLN2, THEM6, THOP1, THRAP3, THUMPD1, TIMM13, TIMM44, TIMM8B, TIMM9, TJP1, TJP2, TJP3, TKFC, TKT, TLN1, TM9SF2, TM9SF3, TM9SF4, TMC5, TMCO1, TMED10, TMED2, TMED4, TMED7, TMED9, TMEM165, TMEM33, TMEM43, TMEM59, TMF1, TMOD3, TMPO, TMSB4X, TMT1A, TMT1B, TMX1, TOM1, TOMM22, TOMM40, TOMM5, TOMM70, TOP1, TOR1AIP1, TOR1AIP2, TP53BP1, TP53I3, TPD52, TPD52L2, TPI1, TPM1, TPM2, TPM3, TPM4, TPMT, TPP1, TPP2, TPR, TPT1, TRA2B, TRAM1, TRAP1, TRAPPC3, TRIM25, TRIM28, TRIP10, TRIP4, TRIR, TRMT10C, TRNT1, TRPA1, TSFM, TSG101, TSN, TSPAN8, TST, TTC21B, TTC38, TTLL12, TUBA1B, TUBB4B, TUFM, TWF1, TWF2, TXN, TXNDC12, TXNDC17, TXNDC5, TXNL1, TXNRD1, U2AF1, U2AF2, U2SURP, UAP1, UBA1, UBA3, UBA5, UBA6, UBA7, UBAP2L, UBE2D3, UBE2K, UBE2L3, UBE2M, UBE2NL, UBE2O, UBE2V1, UBE4A, UBQLN1, UBR4, UBXN1, UBXN4, UCHL3, UCHL5, UFL1, UGDH, UGGT1, UGP2, UGT1A10, UGT2B17, UMPS, UNC45A, UPF1, UQCRB, UQCRC1, UQCRC2, UQCRFS1, UQCRH, USH1C, USO1, USP14, USP15, USP24, USP39, USP5, USP7, USP9X, UTRN, VAC14, VAMP3, VAMP8, VAPA, VAPB, VARS1, VASP, VAT1, VBP1, VCL, VCP, VDAC1, VDAC2, VDAC3, VIL1, VILL, VNN1, VPS13C, VPS26A, VPS28, VPS29, VPS35, VPS35L, VPS36, VPS4B, VSNL1, VTA1, VWA5A, WARS1, WASF2, WASL, WDR1, WDR82, XPNPEP1, XPO1, XPO7, XRCC4, XRCC5, XRCC6, XRN2, YARS1, YBX1, YES1, YIPF4, YKT6, YWHAB, YWHAE, YWHAG, YWHAH, YWHAQ, YWHAZ, YY1, ZC3HAV1, ZFR, ZG16, ZMPSTE24, ZNF326, ZRANB2, ZYX, ZZEF1
